Gene lists read by software from the paper's tables and supplementary files (Rummagene). Names were converted to human gene symbols, whatever the organism studied; row order is not kept.

Genes (18): OLIG2, SOX17, HOXC9, TJP1, NANOG, OTX2, HOXB4, TFAP2C, GATA3, ISL1, YAP1, HOXB1, POU5F1, PAX3, HOXC10, SOX10, SOX2, TFAP2A
Column: v1.xml-Table_2-Target_antigen

Genes (5): BMP2, BMP4, GAPDH, BMP6, BMP7
Column: v1.xml-Table_3-Gene

Paper: PMC13590644
